Gene lists read by software from the paper's tables and supplementary files (Rummagene). Names were converted to human gene symbols, whatever the organism studied; row order is not kept.

Genes (2022): AARD, AASDHPPT, AASS, ABAT, ABCA10, ABCA8, ABCA9, ABCC4, ABCC6, ABCD1, ABCG1, ABHD13, ABHD17B, ABL1, ABRAXAS1, ACAD8, ACAP1, ACE, ACE2, ACOT2, ACOT7, ACSL1, ACSM3, ACSM5, ACSS2, ACTA1, ACTC1, ACTR3, ADAM10, ADAM28, ADAMDEC1, ADAMTS2, ADCY1, ADD3, ADGRG2, ADGRG5, ADGRL3, ADH4, ADI1, ADK, ADORA3, ADPRHL1, ADPRM, ADRA1B, ADSS2, AEBP1, AFF3, AFTPH, AGFG1, AGR2, AGR3, AGTPBP1, AIFM2, AIMP1, AIRE, AK4, AK6, AKAP1, AKAP10, AKAP12, AKAP14, AKAP19, AKAP7, AKAP9, AKNAD1, AKTIP, ALDH18A1, ALDH1A1, ALDH1A2, ALDH4A1, ALDH5A1, ALDH6A1, ALG11, ALG13, ALG14, ALOX15B, ALPK2, ALPP, AMDHD1, AMPD1, AMY1A, AMY1B, AMY1C, AMY2A, AMY2B, AMZ2, ANGPTL1, ANK3, ANKHD1-EIF4EBP3, ANKRD1, ANKRD16, ANKRD22, ANKRD27, ANKRD28, ANKRD29, ANKRD44, ANKRD55, ANKS1B, ANP32A, ANXA3, ANXA4, AP1AR, AP1S3, AP5M1, APH1A, APLP2, APOBEC3A, APOE, APPL1, AQP11, AQR, ARF6, ARFGEF1, ARFGEF2, ARFGEF3, ARHGAP12, ARHGAP18, ARHGAP22, ARHGAP24, ARHGAP29, ARHGAP42, ARL13B, ARL15, ARL4A, ARL5B, ARL6, ARL6IP1, ARMC2, ARMC8, ARMCX1, ARPP19, ARRDC4, ARRDC5, ARSB, ART4, AS3MT, ASAP2, ASB13, ASB16, ASCC3, ASIP, ASPH, ATAD1, ATF1, ATF2, ATF4, ATF7IP2, ATG2B, ATG3, ATMIN, ATOSA, ATP11B, ATP11C, ATP13A4, ATP1B2, ATP1B3, ATP2B1, ATP2C1, ATP6V1C1, ATRX, ATXN1, ATXN10, ATXN3, AZGP1, AZIN1, B3GNT5, B4GALT6, BAAT, BAG2, BAG3, BAGE3, BBIP1, BBOF1, BBS7, BCAS2, BCAT1, BCHE, BCL11B, BCL2A1, BCLAF1, BCLAF3, BDH2, BHLHE22, BICD1, BIRC3, BIRC7, BLK, BLM, BLNK, BLOC1S6, BLTP3A, BLVRB, BLZF1, BMF, BMP2K, BMP8B, BNIP3L, BOD1L1, BOLA2, BPGM, BRMS1L, BTG3, BTLA, BTRC, BUB3, BZW1, C11orf58, C18orf32, C1D, C1GALT1, C1S, C2orf69, C3orf18, C4orf46, C5orf46, C6orf118, C6orf120, C6orf62, C9orf152, C9orf72, C9orf85, CA11, CA13, CA3, CAAP1, CACNA1C, CACNA1H, CACNA1I, CADPS, CALD1, CALHM6, CAMK1G, CAMK2A, CAPN11, CAPZA1, CARD16, CARD6, CARMIL2, CARNS1, CASP4, CASP6, CAT, CAV2, CBLL1, CBLN4, CBY1, CCAR1, CCBE1, CCDC102B, CCDC121, CCDC125, CCDC18, CCDC34, CCDC50, CCDC82, CCDC85A, CCDC90B, CCDC91, CCL19, CCL22, CCN4, CCN5, CCNG1, CCNH, CCNJ, CCNJL, CCNL1, CCPG1, CCT6A, CD164, CD19, CD1B, CD209, CD24, CD27, CD302, CD320, CD36, CD3D, CD3G, CD40LG, CD44, CD47, CD5, CD79A, CD79B, CD84, CD8A, CD96, CDC37L1, CDC42BPA, CDC42EP3, CDC5L, CDCA7, CDH10, CDH3, CDHR3, CDK1, CDK5R1, CDKN1B, CDO1, CEMIP, CENPC, CENPQ, CENPW, CEP112, CEP126, CEP15, CEP57, CEP57L1, CEP63, CEP83, CES1, CES2, CFAP36, CFAP418, CFH, CHCHD6, CHD1, CHD6, CHI3L2, CHIA, CHIT1, CHL1, CHML, CHMP4C, CHMP7, CHN2, CHPT1, CHRDL2, CHRM3, CHRNA1, CIART, CILP, CINP, CIT, CKAP2, CKMT2, CLCC1, CLDN10, CLDN14, CLDN18, CLDN3, CLEC2D, CLEC5A, CLEC7A, CLIC4, CLK1, CLMP, CLOCK, CLSTN2, CLSTN3, CLTC, CLTRN, CLUL1, CMKLR1, CMKLR2, CMPK1, CNBP, CNEP1R1, CNGB1, CNOT7, CNOT8, CNTLN, CNTN6, CNTNAP2, COG3, COL10A1, COL11A1, COL14A1, COL21A1, COL4A4, COLEC11, COLGALT2, COMMD8, COMP, COPS2, CORIN, CPB1, CPEB3, CPNE1, CPNE5, CPOX, CPPED1, CPZ, CR2, CRACDL, CRCP, CREB5, CREBBP, CREBL2, CREM, CRH, CRY1, CRYBB2, CSF2, CSF2RA, CSMD2, CSNK1A1, CSPG5, CST1, CT45A3, CTAGE15, CTAGE6, CTBP1, CTNNB1, CTR9, CTSB, CTSG, CTSK, CTSO, CTU2, CUL4A, CUTA, CWC22, CXCL12, CXCL13, CXCL5, CXCR5, CXorf65, CYB561A3, CYFIP2, CYP1B1, CYP3A5, CYP51A1, CYRIB, DAAM1, DACH1, DAPL1, DAPP1, DBNDD1, DBR1, DCAF13, DCAF6, DCLRE1C, DCPH1, DCSTAMP, DCTN4, DCTN6, DCUN1D2, DDHD1, DDX20, DDX3X, DDX51, DDX59, DEDD, DEK, DENND4A, DENND4C, DENR, DEPTOR, DGKA, DHFR, DHFR2, DICER1, DKK2, DLG1, DLG2, DMAC2L, DMC1, DMXL1, DNAAF4, DNAI4, DNAJB14, DNAJB4, DNAJC1, DNAJC10, DNAJC2, DNAJC25-GNG10, DNAJC3, DNAL1, DNASE2B, DNM1L, DNMT3A, DNTTIP2, DOCK3, DOK3, DPH7, DPP4, DPP6, DPYS, DRC3, DRC8, DROSHA, DSEL, DSTYK, DTL, DTNBP1, DTWD1, DTWD2, DTX1, DUOX1, DUSP11, DUSP26, DUSP6, DYNAP, DYNC1LI1, DYNLT3, DYRK3, E2F1, EAF1, EAF2, EAPP, EBAG9, ECHDC1, ECT2, EDEM3, EDN1, EDNRB, EED, EEF1B2, EEIG1, EFCAB7, EGFL6, EGFL7, EGLN3, EHD2, EID2B, EIF1AD, EIF1AX, EIF2AK4, EIF3A, EIF3C, EIF3M, EIF4E, EIF5A2, ELANE, ELF5, ELMO2, ELOVL5, ELOVL7, ELP5, EMB, EMC8, EMILIN1, ENPEP, ENSA, EOMES, EPB41L2, EPCAM, EPG5, EPHB1, EPHB6, EPS8, ERGIC2, ERI1, ERI2, ERP29, ERP44, ESCO1, ESM1, ESPNL, ESRRG, ETAA1, ETF1, ETS1, EVI2B, EXO5, EXOC6, EXOC8, EXOG, EXOSC10, EYA3, EYA4, EZH2, F2RL1, F3, FAABTP, FABP5, FAHD2A, FAIM, FAM133B, FAM135A, FAM161A, FAM162A, FAM174A, FAM180A, FAM199X, FAM20C, FAM220A, FAM229B, FAM241A, FAM47E, FAM53A, FAM76A, FAM89A, FAM8A1, FANCI, FAP, FASTK, FBLIM1, FBLN2, FBLN7, FBN3, FBXL3, FBXL5, FBXL8, FBXO22, FBXO3, FBXO30, FBXO32, FBXO38, FBXO4, FBXO5, FCGBP, FCGR2B, FCGR3A, FCGR3B, FCHO2, FCMR, FCN3, FCRL2, FCRL5, FCRLA, FCRLB, FDCSP, FDPS, FEM1B, FERMT1, FGA, FGF12, FGG, FGGY, FIGNL1, FKBP10, FKBP14, FKBP3, FLI1, FLRT3, FMC1, FN1, FNDC1, FNDC3A, FNIP2, FOLR2, FOXP1, FOXS1, FRK, FRY, FRZB, FUT6, FXYD3, FYB1, FYTTD1, FZD6, FZD7, G3BP1, GAB3, GABARAPL2, GADD45GIP1, GALNT1, GALNT3, GAR1, GAS1, GAS2, GASK1B, GATA3, GATA5, GATA6, GATM, GBP3, GCC2, GCLC, GCNT1, GCOM1, GDAP1, GDPD1, GEMIN5, GET1, GFI1, GFM2, GFRA1, GGCT, GGH, GGT5, GGTLC2, GID4, GIMAP1, GIMAP2, GIMAP7, GIPC2, GJA1, GJA5, GJB2, GKAP1, GLI2, GLRB, GLRX2, GLT8D1, GMNN, GNA13, GNAI1, GNB3, GNB4, GNG10, GNPDA2, GOLGA6B, GOLGA6L6, GOLGA8A, GOLGA8B, GOLIM4, GORAB, GPAM, GPATCH4, GPBP1, GPBP1L1, GPD2, GPN3, GPNMB, GPR18, GPR183, GPR65, GPX1, GRAMD1C, GREB1, GREM1, GRHL1, GRM8, GSKIP, GSTA3, GSTM4, GSTT2, GSTT2B, GTF2H1, GTF2H2, GTPBP8, GYPE, GZMK, GZMM, H3-5, HACD2, HACD4, HAMP, HAS1, HAT1, HAUS2, HAUS6, HCCS, HCFC1R1, HDAC4, HDGFL3, HDHD5, HEATR3, HECA, HECTD2, HERC4, HERPUD2, HES2, HEXA, HEXD, HHIP, HIF1A, HIGD1A, HIKESHI, HINFP, HIVEP2, HK2, HLA-DOB, HLA-DQA2, HLA-G, HLCS, HMCN1, HMGB1, HMGB2, HMGCLL1, HMGN3, HNRNPA1L2, HNRNPA2B1, HNRNPC, HNRNPCL2, HNRNPCL3, HNRNPDL, HNRNPH1, HNRNPH2, HNRNPH3, HNRNPLL, HNRNPU, HOMER1, HOXB4, HOXB7, HOXC8, HP, HPGDS, HPS1, HPS3, HRC, HRCT1, HS2ST1, HS3ST2, HSD11B1, HSD17B11, HSD17B13, HSD17B14, HSD17B2, HSD17B7, HSPA13, HSPA1A, HSPA2, HSPA4, HSPE1, HTR2B, HTRA4, HYAL3, HYKK, HYOU1, HYPK, IBTK, ICAM4, ICE1, ICOS, ID2, ID4, IDI1, IDS, IER3IP1, IER5L, IFI27L2, IFT20, IFT74, IFT80, IFT88, IGF1, IGLL1, IGSF3, IKBIP, IKBKB, IKBKE, IKZF3, IL10, IL16, IL17RD, IL1R1, IL1RAP, IL1RAPL1, IL4I1, ILK, INCENP, ING3, INIP, INTS13, INTS8, IP6K2, IP6K3, IQCB1, IRAG1, IRAK4, IRF2, IRF4, IRF6, IRX5, IRX6, ISCA1, ITGA11, ITGA6, ITGB1BP1, ITGB6, ITLN1, ITM2A, ITSN1, JCHAIN, JHY, JMY, JSRP1, KAT2B, KATNBL1, KAZALD1, KBTBD6, KBTBD7, KCNIP4, KCNJ5, KCNK1, KCNRG, KCNS3, KCTD12, KCTD16, KCTD7, KDM3A, KDM4C, KDSR, KIAA0408, KIAA1586, KIF11, KIF16B, KIF1B, KIF26B, KIF27, KIFBP, KITLG, KIZ, KLF15, KLF3, KLF5, KLHDC10, KLHL2, KLHL21, KLHL28, KLHL29, KLHL41, KLHL6, KLHL7, KLK10, KLK7, KLRD1, KLRF1, KMO, KMT2E, KNOP1, KNSTRN, KPNA2, KRCC1, KRT17, KRT222, KRT27, KRT4, LAMA4, LAMB1, LAPTM4A, LARGE1, LARP4, LASP1NB, LAT, LCAT, LCLAT1, LCNL1, LCOR, LDHA, LEP, LEPR, LGALS3, LGALS8, LGI2, LGI3, LIFR, LIG4, LILRA3, LIMS1, LIN7C, LIPA, LMBRD2, LMO3, LMOD3, LOX, LOXL1, LOXL3, LPCAT2, LPIN2, LRR1, LRRC31, LRRC40, LRRC59, LRRCC1, LSM5, LSM6, LTB, LTN1, LUC7L3, LUM, LY75, LY9, LYPLA1, LYRM7, LYSMD3, LYST, MACC1, MAFF, MAGEE1, MAGI2, MAGT1, MAK, MALT1, MANSC4, MAOB, MAP10, MAP3K20, MAP4K1, MAP4K5, MAP7D3, MAP9, MAPK8IP1, MAPK9, MAPT, MARVELD2, MATN2, MAX, MBD4, MBIP, MBLAC2, MBNL2, MBNL3, MBTD1, MCFD2, MCMDC2, MCTS1, MDN1, MED13L, MED14, MED17, MED21, MED23, MED7, MED8, MEOX2, MET, METTL16, METTL18, METTL21A, METTL2B, METTL4, MEX3C, MFF, MFSD11, MFSD2A, MGARP, MIA3, MICU3, MIGA1, MINDY1, MINDY2, MINK1, MINPP1, MLF1, MLX, MMACHC, MMP11, MMP19, MMP9, MMRN2, MMUT, MNAT1, MOB1B, MOCS1, MORC4, MOSPD1, MOSPD2, MOXD1, MPHOSPH10, MPHOSPH6, MPHOSPH9, MPLKIP, MPO, MPV17L2, MPZL1, MPZL2, MRAP, MRAS, MRPL10, MRPL15, MRPL19, MRPL3, MRPL30, MRPL47, MRPL48, MRPL57, MRRF, MRTFB, MS4A1, MS4A4A, MSANTD2, MSC, MSH2, MSL2, MSR1, MSTO1, MTF2, MTMR12, MTMR6, MTO1, MTRES1, MTRR, MTTP, MTUS1, MUC21, MXRA8, MYADM, MYBL1, MYC, MYCT1, MYH3, MYNN, MYO10, MYO16, MYO18A, MYO1B, MYO3B, MYO5B, MYO7A, MZB1, MZT1, N4BP2, N4BP2L1, N4BP2L2, NAA16, NAA25, NAA50, NADK2, NAE1, NAP1L1, NAPEPLD, NAV3, NBEA, NBPF14, NCAM2, NCBP2, NCKAP5, NCOA1, NCOR1, NCR3, NDUFA5, NDUFAF4, NDUFAF7, NDUFB9, NDUFS2, NEBL, NEDD1, NEDD9, NEK11, NEK2, NEK6, NF1, NFATC1, NFATC3, NHLRC2, NHLRC3, NID2, NIN, NINL, NIPSNAP3A, NKAP, NKX3-1, NLK, NLRC3, NLRP8, NMD3, NME2, NME7, NMT2, NMUR2, NNT, NOAZFP, NOL8, NOP56, NPAS2, NPL, NPNT, NPTN, NPTX1, NPY5R, NQO1, NR2C1, NR4A2, NRCAM, NRP2, NRXN3, NSG1, NT5DC1, NTN4, NTNG1, NTRK2, NUBPL, NUCB2, NUCKS1, NUDCD1, NUDCD2, NUDT12, NUDT15, NUDT21, NUP210, NUP54, NUS1, NVL, NXNL1, NXPH3, NXT2, OAS1, OAS3, OBI1, OCIAD1, ODF2L, ODR4, OGN, OMA1, OPA1, OPN3, ORC5, ORM1, ORM2, ORMDL1, OSBPL11, OSBPL2, OSBPL8, OSGEPL1, OSTC, OTC, OTUD6B, P2RY10, P2RY13, P2RY14, P2RY8, PABIR1, PABPC1, PABPC3, PACRGL, PAK1IP1, PALB2, PALM2AKAP2, PAOX, PAPSS1, PARP15, PARP16, PARP9, PARVB, PATE2, PATL2, PC, PCBP3, PCDH20, PCDH7, PCDHB10, PCDHB15, PCDHB16, PCDHB9, PCGF6, PCLAF, PCNA, PCP4, PCYOX1L, PDCD10, PDCD2L, PDE1A, PDE3B, PDE6A, PDE6B, PDE8A, PDGFD, PDGFRA, PDIA6, PDLIM5, PDP1, PEG10, PERP, PEX13, PEX3, PFDN4, PGAM4, PGBD3, PGCKA1, PGGT1B, PHAX, PHF20L1, PHF3, PHIP, PHKB, PHLDB2, PI15, PI4K2B, PIAS2, PIGH, PIGX, PIK3AP1, PIK3C3, PIK3CA, PIK3R1, PINX1, PIWIL4, PKD2, PKD2L1, PLA1A, PLA2G12A, PLA2G2A, PLA2G2D, PLA2G4A, PLA2G7, PLAA, PLAGL1, PLCB1, PLCG1, PLCL1, PLD3, PLEKHA3, PLEKHA5, PLEKHF2, PLEKHG1, PLIN5, PLOD2, PLPP2, PLPPR4, PLTP, PLXNA4, PM20D2, PMAIP1, PMS1, PNOC, PNPLA8, PNPT1, PNRC2, PODN, POGZ, POLH, POLI, POLK, POLR2J2, POLR2J3, POLR2K, POLR3G, POP1, POSTN, POT1, POTEE, POU2AF1, PPA2, PPCS, PPFIBP1, PPHLN1, PPIB, PPIG, PPIL3, PPM1B, PPM1K, PPP1CB, PPP1R12A, PPP1R15B, PPP1R9A, PPP3CA, PPP4R2, PPP4R4, PRDM1, PRELP, PREPL, PRKAR1A, PRKCI, PRKDC, PRKRA, PRPF18, PRPF38A, PRPF39, PRPH, PRRG3, PRRG4, PRRX1, PRSS53, PSAT1, PSG3, PSG9, PSIP1, PSMC6, PSMD10, PTBP2, PTGDR, PTGDS, PTGER1, PTGES3, PTGIS, PTGR2, PTGS2, PTH1R, PTMA, PTN, PTP4A1, PTPN2, PTPN22, PTX3, PURA, PUS7L, PUSL1, PVALB, PVRIG, PXYLP1, PYHIN1, PYROXD1, QRICH1, QRSL1, RAB11FIP1, RAB12, RAB14, RAB33A, RAB33B, RAB6A, RABGAP1L, RABGEF1, RABL2A, RAD17, RAD21, RAD51, RAD54B, RAMAC, RAMP1, RANBP2, RANBP3L, RANBP6, RANBP9, RANGRF, RAP1B, RAPH1, RARRES1, RASAL3, RASD2, RASGEF1B, RASGRF1, RASSF6, RAX2, RBBP4, RBBP6, RBM24, RBM33, RBM39, RBM47, RBM7, RBMS1, RBMXL1, RBP4, RBPMS, RDH11, RECK, RECQL, REL, RELL1, REM2, REPS2, RERGL, RFESD, RFK, RFX2, RFX3, RGPD2, RGPD5, RGS5, RHBDL2, RHEX, RHOB, RHOBTB1, RHOJ, RHOQ, RIDA, RIF1, RIOX2, RIPOR3, RNASEH2B, RNASEH2C, RNF128, RNF135, RNF149, RNF213, RNF214, RNF32, RNF41, RNPC3, RO60, ROBO1, ROBO2, ROCK1, ROR2, RORA, RPEL1, RPL14, RPL23, RPL29, RPL7, RPL9, RPLP1, RPN2, RPP25, RPRD2, RPRML, RPS27, RPS28, RPS6KA3, RPS6KC1, RPS7, RPSA, RREB1, RRM2B, RRN3, RRP1B, RSPO1, RSPO3, RSRC2, RSRP1, RTEL1, RTKN2, RTN3, RTN4, RUFY2, RUMY4, RUNX1T1, RUNX2, S100A1, S100A12, S100A3, S1PR1, SAA1, SACM1L, SACS, SAMD3, SAMD4A, SAMSN1, SAR1A, SAV1, SBDS, SCAMP3, SCAMP5, SCARA3, SCIN, SCN3B, SCN4B, SCRG1, SCRN3, SCYL3, SDHAF1, SEC23A, SEC24A, SEC24D, SELENOP, SELENOT, SELL, SEMA3B, SEMA3C, SEMA3G, SEMA5A, SENP6, SENP8, SERAC1, SERF1A, SERINC3, SERPIND1, SERPINE2, SERPINI1, SF3B1, SF3B6, SFPQ, SFRP1, SFRP4, SGCB, SGCD, SGMS2, SH3KBP1, SH3PXD2B, SH3YL1, SHE, SHF, SHISA2, SHROOM3, SIGLEC7, SINHCAF, SIRPG, SIRT4, SKA2, SKAP2, SKIL, SKP2, SLA2, SLAIN1, SLAMF1, SLAMF6, SLBP, SLC12A2, SLC14A1, SLC16A14, SLC16A7, SLC1A3, SLC22A15, SLC25A16, SLC25A26, SLC25A32, SLC25A33, SLC25A51, SLC26A2, SLC27A5, SLC29A3, SLC2A14, SLC2A5, SLC2A9, SLC30A5, SLC35E1, SLC36A4, SLC39A10, SLC39A8, SLC40A1, SLC45A3, SLC45A4, SLC46A3, SLC4A4, SLC4A5, SLC5A1, SLC5A3, SLC5A8, SLC71A1, SLC9A6, SLFN11, SLITRK2, SLITRK6, SLK, SLTM, SLX1B, SMAD5, SMAD7, SMAD9, SMAGP, SMARCA1, SMARCA5, SMARCD3, SMC1A, SMC3, SMDT1, SMIM12, SMIM8, SMN1, SMNDC1, SMOC2, SMPDL3A, SMPDL3B, SMURF2, SNAI2, SNAP23, SNAP25, SNAPC1, SNRNP35, SNRPE, SNRPN, SNURF, SNX10, SNX14, SNX24, SNX7, SOCS4, SORD, SOS1, SOSTDC1, SOX21, SOX7, SP110, SP140, SP3, SP4, SPAG1, SPAG16, SPAG4, SPAST, SPATA13, SPATA7, SPDYE1, SPDYE8, SPEF2, SPIN4, SPINK5, SPINT3, SPOCK1, SPOPL, SPP1, SPTLC1, SPTLC3, SREK1, SRPK2, SRPX2, SRSF10, SRSF11, SRSF3, SS18, SSBP2, SSTR1, SSTR2, ST6GAL1, ST6GALNAC3, ST6GALNAC5, ST8SIA1, STAB2, STAP1, STARD5, STEAP1, STEAP2, STIMATE, STK17B, STRIP2, STX17, STX7, STXBP6, SUCO, SUGCT, SULF1, SULF2, SULT1A1, SULT1A2, SUMO1, SUMO2, SUSD3, SV2B, SVEP1, SYAP1, SYF2, SYNC, SYNGR1, SYNRG, SYT15, TAB2, TACC1, TAF1D, TAF4B, TANK, TAPT1, TARP, TARS3, TAS2R10, TASL, TATDN1, TBC1D32, TBC1D9, TBX19, TCAF2, TCEA1, TCEAL4, TCEAL9, TCP1, TDP1, TDP2, TDRD1, TEAD3, TENM3, TERF1, TEX14, TFAP2C, TFPI2, TGM2, THAP1, THAP7, THBS2, THEM4, THOC3, THUMPD1, THYN1, TIA1, TIMM8B, TIMP4, TIPRL, TLCD1, TLL1, TLN2, TLR1, TLR10, TLR3, TM4SF19, TMA16, TMC8, TMCC1, TMED7, TMEM106A, TMEM106B, TMEM107, TMEM117, TMEM128, TMEM130, TMEM132D, TMEM151A, TMEM167A, TMEM176B, TMEM177, TMEM187, TMEM255A, TMEM263, TMEM266, TMEM267, TMEM268, TMEM37, TMEM38B, TMEM45A, TMEM47, TMEM65, TMEM67, TMEM74B, TMEM86A, TMF1, TMIGD3, TMOD2, TMT1A, TMTC3, TNFRSF13B, TNFRSF17, TNFSF14, TNFSF15, TOGARAM1, TOP1, TOP2A, TOPORS, TOX3, TP53I11, TP53INP1, TP63, TPCN1, TPK1, TPP2, TPPP3, TPRKB, TRABD2A, TRAF3IP3, TRAF5, TRAM1L1, TRAPPC11, TRAPPC6B, TRAT1, TRIM13, TRIM2, TRIM36, TRIM37, TRIM5, TRIM63, TRIOBP, TRMT10C, TRMT11, TRMT1L, TRMT44, TRMT6, TRNAU1AP, TSC22D1, TSC22D2, TSEN15, TSHZ2, TSLIG3A, TSN, TSNAX, TSPAN10, TSPAN12, TSPAN13, TSPAN2, TSPAN6, TSPYL2, TTC33, TTC7B, TTC8, TTC9C, TTYH2, TUBA3D, TUBA4A, TUBB2A, TUBD1, TUBE1, TUBGCP6, TULP4, TUSC3, TWF1, TXNDC5, TXNDC9, TXNL1, TXNRD1, TYRP1, TYSND1, U2AF1, UAP1, UBA2, UBA6, UBASH3A, UBASH3B, UBE2D2, UBE2H, UBE2W, UBE3D, UBE4A, UBFD1, UBLCP1, UBOX5, UCHL1, UEVLD, UFM1, UGP2, UMAD1, UNC5A, UPK3B, UPK3BL1, UQCRB, UQCRH, UQCRHL, USF2, USP12, USP25, USP30, USP32, USP33, USP44, USP49, USP6, USP8, UTP23, UTP3, VAPA, VAPB, VEGFA, VEGFD, VEZT, VHL, VKORC1, VNN1, VOPP1, VPREB3, VPS26A, VPS37A, VPS41, VPS50, VRK2, VSIG1, VSNL1, VWA8, WARS2, WASHC4, WBP11, WDR11, WDR33, WDR44, WDR74, WLS, WSB1, WSB2, WTAP, WWTR1, XAF1, XPO4, XRCC2, XRCC4, XRN2, YAP1, YES1, YIPF4, YIPF5, YRDC, YTHDC1, YTHDC2, YWHAE, YWHAG, YY1, ZAP70, ZBTB11, ZBTB2, ZBTB25, ZBTB44, ZBTB8A, ZC3H11A, ZC3H6, ZC3H7A, ZCCHC10, ZCCHC12, ZDHHC11, ZEB2, ZFAND1, ZFAND6, ZFP1, ZFP30, ZFP36L1, ZFP37, ZFYVE16, ZHX1, ZIK1, ZKSCAN7, ZMYM2, ZMYND11, ZNF101, ZNF124, ZNF14, ZNF140, ZNF146, ZNF16, ZNF174, ZNF181, ZNF215, ZNF222, ZNF223, ZNF226, ZNF23, ZNF232, ZNF254, ZNF268, ZNF280D, ZNF281, ZNF302, ZNF331, ZNF350, ZNF398, ZNF420, ZNF43, ZNF430, ZNF451, ZNF473, ZNF483, ZNF486, ZNF493, ZNF507, ZNF510, ZNF521, ZNF551, ZNF557, ZNF561, ZNF577, ZNF597, ZNF600, ZNF605, ZNF608, ZNF610, ZNF611, ZNF624, ZNF626, ZNF630, ZNF638, ZNF644, ZNF658, ZNF669, ZNF675, ZNF679, ZNF681, ZNF682, ZNF69, ZNF711, ZNF716, ZNF735, ZNF738, ZNF74, ZNF75A, ZNF77, ZNF786, ZNF79, ZNF830, ZNF831, ZNF844, ZNF85, ZNF860, ZNG1A, ZNRF2, ZWILCH
Column: JCMM-28-e70107-s002.xlsx-Sheet2-Gene

Genes (905): ABCA13, ABR, ACE2, ACSL4, ACSM3, ACVRL1, ACYP1, ADAM28, ADAMTS19, ADCYAP1, ADD3, ADGB, ADGRL3, ADHFE1, ADM, ADORA3, ADPRS, AFG1L, AGBL2, AGTR2, AHRR, AIMP2, AJAP1, AK7, AK8, AKAP14, AKAP6, AKAP8, ALDH18A1, ALDH3B1, ALDOC, ALKBH4, AMACR, AMBP, AMPD1, ANGPTL1, ANGPTL5, ANKH, ANKRD10, ANO4, ANO5, ANOS1, ANP32E, AP1M1, AP4B1, APBB1, API5, AQP7, AR, AREG, ARF3, ARFGEF1, ARGLU1, ARHGAP17, ARHGAP33, ARHGAP39, ARHGEF15, ARHGEF2, ARHGEF4, ARL6, ARMC12, ARMC3, ARMC9, ARRDC3, ARSD, ARX, ASB10, ASCC3, ASXL1, ATF6, ATP6V0A2, ATP8B4, AVEN, AVL9, B3GLCT, B4GALT3, BBOF1, BBS7, BCAS1, BCAS3, BCHE, BCLAF1, BECN1, BEX1, BEX5, BFSP1, BHLHE22, BLOC1S3, BNIP3L, BRAT1, BRD10, C11orf16, C16orf46, C19orf47, C1QTNF7, C6orf118, C6orf52, CABCOCO1, CABP2, CAMK1G, CAMSAP1, CAPN13, CAPN7, CAPS, CAPS2, CARD10, CASZ1, CATSPERD, CBY1, CCDC146, CCDC152, CCDC160, CCDC17, CCDC170, CCDC181, CCDC191, CCDC22, CCDC25, CCDC30, CCDC60, CCDC68, CCDC78, CCDC81, CCL22, CCL3, CCNH, CCNL2, CCP110, CD151, CD180, CD27, CD300LG, CDC16, CDHR3, CDHR4, CDKL3, CDKN2A, CEMP1, CEP126, CEP290, CEP78, CEP95, CETN2, CFAP100, CFAP126, CFAP144, CFAP157, CFAP206, CFAP276, CFAP298, CFAP299, CFAP43, CFAP44, CFAP52, CFAP53, CFAP61, CFAP69, CFAP70, CFAP73, CFAP77, CFAP91, CFAP95, CFAP96, CHCHD7, CHMP1A, CHST9, CIMAP1B, CIMIP1, CIMIP2B, CIMIP5, CISD3, CKAP2, CLDN8, CLEC5A, CLK4, CLMP, CLXN, CNIH1, CNIH3, CNOT4, CNTN3, COL13A1, COLEC10, COMTD1, COPB2, CORIN, CORO6, CR2, CREBZF, CRHBP, CRIP1, CSMD1, CSPP1, CTDSPL2, CTPS2, CTSW, CUL7, CWC22, CYP1B1, CYP2E1, CYP2R1, CYP3A43, CYP4X1, CYTL1, DAP, DAPK2, DCPS, DCSTAMP, DCUN1D2, DDIT4L, DDX11, DDX20, DDX3Y, DEFB1, DEFB119, DEGS2, DEK, DELE1, DENND6A, DERL3, DIO1, DLEC1, DLG3, DLK2, DMAC2L, DNAH10, DNAH11, DNAH12, DNAH2, DNAH3, DNAH5, DNAH6, DNAH7, DNAI2, DNAI3, DNAI4, DNAJA4, DNAJB11, DNAJB9, DNAJC1, DNALI1, DOC2A, DOP1A, DPP6, DPP7, DPYS, DRC1, DRC11, DRC12, DRC2, DRC3, DRC7, DRC9, DTNA, DUSP3, DYDC2, DYNLL2, DYNLRB2, DZANK1, DZIP1L, EAF2, ECE1, ECI1, ECT2L, EDNRB, EFCAB6, EFHB, EFHC1, EFHC2, EFNB3, EGFL7, EIF1AD, EIF1AX, EIF1AY, EIF2B3, EIF3I, EIF4A1, EIF4E2, EIF5B, EIF6, ELAVL1, ELF5, ELL2, ELP3, ENKD1, ENTREP1, EPB41L4B, EPHX3, EPS8L1, ERICH3, ERP29, ESR2, EXO5, EXOSC10, EYA1, FADD, FADS2, FAM110A, FAM111A, FAM151B, FAM163A, FAM167A, FAM169A, FAM229B, FAM234B, FAM24A, FAM47E, FAM81B, FAM89B, FANK1, FARSA, FAXDC2, FBL, FBN3, FBXO15, FBXO2, FBXW7, FCRL5, FGF14, FGG, FHAD1, FHIP2B, FHL1, FHOD3, FIGNL1, FKBP11, FLACC1, FLNB, FNDC3A, FOCAD, FOXA2, FOXJ1, FTO, FTSJ3, GABBR1, GABRB2, GAL3ST1, GALNT10, GCOM1, GEMIN4, GEMIN8, GET3, GGA3, GGCX, GLB1L2, GNAS, GNL1, GNRH1, GORAB, GPA33, GPER1, GPIHBP1, GPR12, GPR146, GPR15, GPR17, GPR183, GPR65, GPX4, GRAMD2A, GRIN1, GRIN3B, GRK1, GRM8, GRPEL1, GRPEL2, GSDMD, GSTCD, GTF2H1, GUCD1, GZMH, HAPLN4, HBP1, HDAC11, HDAC7, HDC, HERPUD1, HES2, HGS, HIF1A, HK2, HLA-B, HM13, HMGCR, HMOX2, HOATZ, HOXB6, HPGD, HPS6, HRAS, HS2ST1, HS3ST1, HS3ST2, HSPA13, HUS1, IDH3B, IDI1, IER2, IFT172, IFT22, IFT54, IFT74, IFT88, IGFBPL1, IL1B, IL6ST, INKA1, INPP5A, INPP5J, IP6K2, IQUB, IRAK1, IREB2, IRF4, IRGQ, ITGA10, ITM2A, ITPA, ITPRID2, IVNS1ABP, JCHAIN, KANK3, KCND2, KCNIP4, KCNJ16, KCNMB1, KCNQ5, KCNRG, KCNV2, KCTD21, KDM5B, KDM5C, KDM5D, KDM8, KHDRBS2, KIAA1217, KIF21A, KIF24, KLHDC1, KLHL30, KLHL32, KLK11, KLK13, KLK14, KLKB1, KNSTRN, KPNA5, KTN1, LARP7, LCA5L, LDAF1, LDHD, LDLRAD2, LEO1, LFNG, LGR4, LOXL4, LPAR3, LRFN1, LRFN4, LRRC2, LRRC26, LRRC34, LRRC46, LRRC71, LRRC73, LRRCC1, LRRIQ1, LRTOMT, LUZP2, LYPD6B, LZTFL1, MANF, MAP2K4, MAP6, MAPK15, MAPK8, MCAT, MCCC2, MED24, METAP1D, METTL21A, MFSD8, MICA, MINDY2, MIS18A, MISP, MMD, MMP15, MORN5, MPHOSPH9, MPI, MPV17L2, MRFAP1L1, MROH7, MRPL11, MRPL41, MS4A8, MSH2, MTCL2, MTFMT, MTMR7, MTNAP1, MUC16, MUC4, MUTYH, MYOZ1, MYOZ3, N4BP2L2, N4BP3, NAA50, NAB1, NAB2, NAT1, NAV2, NCAM1, NCBP2, NCR3, NDUFS5, NDUFV3, NECAP1, NEK11, NEK6, NET1, NHLRC4, NIPA1, NLN, NLRP3, NOL10, NPHP1, NPLOC4, NPM2, NR2C2, NR2F6, NRAS, NRG3, NSF, NSUN7, NUCB1, NUFIP1, NWD1, NXF1, OASL, OFD1, OIP5, OR10H3, OR7E24, ORC3, OSBPL6, OSER1, OXCT1, P4HTM, PABPC4, PAIP2B, PAPOLA, PARP12, PAX6, PAX9, PCDH10, PCDHA11, PCID2, PCMTD1, PCYT1B, PDCL, PDE3A, PDIA3, PDK1, PEX14, PEX39, PGPEP1L, PHTF1, PIAS2, PID1, PIH1D2, PIK3C2B, PIK3CA, PIM2, PIP5KL1, PIWIL4, PKD1L3, PKIA, PKP4, PLA2G7, PLCD1, PLCD4, PLEKHA1, PLEKHG6, PLGRKT, PLXNB1, PNPLA2, PNPLA3, PNPLA4, POLR3F, POMT1, POU2AF1, PPIL6, PPOX, PPP1R13L, PPP1R1A, PPP1R3C, PPP2CA, PRIMA1, PRKCE, PRPF4, PRPS1, PRRC2B, PRUNE2, PRX, PTGER4, PTGS2, PTOV1, PTPN5, PUDP, PURG, PYROXD2, QRSL1, RAB38, RAD51B, RAF1, RAMP1, RAMP2, RBM33, RBM8A, RBMS1, RBP2, RBSN, RCOR3, REC8, RELL2, REST, RETREG1, RGS9, RHOH, RHOV, RIC3, RIIAD1, RIPOR3, RLIM, RNF148, RNF207, RNF212, RNF41, RNPC3, ROGDI, ROR2, RP1, RPH3AL, RPL22L1, RPL37A, RPS27A, RPS4Y1, RPS5, RSPH1, RTKN, S100A3, S100A4, SAMSN1, SANBR, SAR1B, SASS6, SCAMP3, SCARA3, SCARB1, SCGB2A1, SDF2L1, SDHC, SEC14L4, SEC23B, SEC24A, SEC24D, SEC61A1, SEC61B, SEMA3G, SEMA6C, SEPHS1, SERPIND1, SERPINI2, SETD4, SETD9, SGPP2, SH2D3C, SH3GL2, SH3KBP1, SHANK1, SHLD1, SIM2, SIX1, SKP2, SLC10A7, SLC13A4, SLC16A12, SLC22A9, SLC24A5, SLC25A39, SLC25A46, SLC2A5, SLC35B3, SLC39A13, SLC44A2, SLC45A3, SLC6A4, SLC6A5, SLC75A1, SLC7A1, SLITRK2, SLITRK3, SLITRK6, SMARCE1, SMPDL3A, SNAP25, SNRPN, SNTN, SNX21, SOSTDC1, SOX18, SOX5, SPAG17, SPATA6L, SPATS1, SPCS2, SPEF2, SPINK5, SPMIP6, SPOUT1, SPRYD3, SPTY2D1, SRP72, SRPX2, SRSF12, SS18L1, SSR1, SSR3, ST3GAL1, STAM2, STAP1, STARD9, STAU1, STK31, STOML3, STOX1, STPG1, STS, STX2, SULT2B1, SUSD1, SVBP, SYN2, SYNE1, SYNE2, SYT13, SYTL5, TAF15, TAFA1, TAOK2, TARBP2, TCAIM, TCEAL2, TCF25, TCTN1, TEKT2, TENM2, TEX26, TGFBR3, THADA, THEM6, THG1L, THRSP, THSD7B, TIA1, TIGD5, TIMELESS, TIMP1, TIPARP, TLE5, TM9SF4, TMED4, TMEM106B, TMEM107, TMEM115, TMEM119, TMEM129, TMEM176A, TMEM176B, TMEM186, TMEM190, TMEM231, TMEM35A, TMEM61, TMPRSS13, TNFRSF10B, TNFRSF17, TNFRSF19, TNKS, TNNC2, TOGARAM2, TPPP, TRAPPC2, TRIQK, TRMT13, TRNP1, TRPC4AP, TRPC7, TRPV3, TSPAN15, TSPAN19, TSPAN8, TTC6, TTLL10, TTLL6, TUBGCP5, TULP3, TXNIP, UBE2A, UBE2B, UBE2H, UBE2I, UBE2K, UBE3B, UBN2, UGT2B7, UNC13D, USHBP1, USP35, USP43, USP9Y, UTY, UVRAG, VAMP4, VEZF1, VIPR1, VPS35L, VWA3A, WDFY1, WDPCP, WDR41, WDR62, WDR77, WDR90, WDR93, WFDC12, WNT3A, WNT5A, XBP1, XKR9, XRN2, YRDC, ZBBX, ZBTB25, ZBTB3, ZBTB39, ZBTB7C, ZC2HC1A, ZC3H6, ZFP28, ZFP3, ZFP82, ZFX, ZFY, ZNF106, ZNF121, ZNF148, ZNF169, ZNF195, ZNF207, ZNF214, ZNF232, ZNF234, ZNF260, ZNF268, ZNF302, ZNF320, ZNF37A, ZNF404, ZNF418, ZNF419, ZNF438, ZNF439, ZNF446, ZNF469, ZNF514, ZNF540, ZNF549, ZNF582, ZNF594, ZNF600, ZNF606, ZNF610, ZNF629, ZNF672, ZNF677, ZNF680, ZNF682, ZNF69, ZNF740, ZNF77, ZNF775, ZNF793, ZNF853, ZNF879, ZNHIT2, ZRSR2, ZSCAN21, ZSCAN30, ZSWIM1, ZSWIM3
Column: JCMM-28-e70107-s012.xlsx-Sheet1-Gene

Genes (92): ABCA6, ABCA8, ABCA9, ADD3, AGBL1, AKR1C2, AOX1, APLNR, AQP9, ASPN, BMP1, BMP5, C1QTNF7, CCL5, CD163, CD177, CD1C, CKAP2, CLEC4E, COL6A6, CORIN, CTSE, CX3CR1, CXCL10, CXCL12, CXCL9, DDIT4, EGR1, EGR2, EGR3, FKBP5, FOSB, FPR1, FRZB, GEM, GLDN, GPR174, GZMK, HBB, HMOX1, ICAM4, IL1R2, IL6, KRT7, LCN2, LIPG, LRRC36, LRRN3, LYVE1, MMRN1, MS4A1, MSH2, MT1M, NAIP, NCOR2, NME1, NQO1, NR4A3, OGN, ORM1, PGC, PKHD1L1, PLAAT2, PLEKHH2, PLIN2, PRR15L, PSAT1, PTGS2, PTX3, RGS5, RNASE2, ROBO2, RTKN2, S100A12, S100A8, SAA1, SDR16C5, SEMA3D, SERPINA3, SGIP1, SHMT2, SIGLEC10, SLC6A4, SLC7A11, SLCO4A1, SRPX, TIMP4, TNFSF10, TNR, TRPC6, VCAM1, VCAN
Column: JCMM-28-e70107-s013.xlsx-Sheet1-Gene

Paper: PMC11440088 (part 3 of 3)
